Paper: PMC5461114
Source: Rummagene, which extracts columns of genes from supplementary tables. Genes are given as human symbols even where the study used another organism, and not in the table's order.

Column: elife-25728-supp1.docx-0-Unnamed_1
Caption: the transcript abundance of these transition zone components was unchanged in PAM amiRNA cells (**Supplementary file 1**)  Changes in gene expression of ciliary components in control and PAM-amiRNA cells analyzed by RNA sequencing.Transcript abundance of genes encoding intraflagellar transport (IFT), transition zone (TZ), Bardet-Biedl syndrome (BBS) and trafficking components in three control and three PAM amiRNA strains. Mean ± SD RPKM (reads per kilobase per million mapped reads) values from control and PAM amiRNA strains are tabulated.DOI: http://dx.doi.org/10.7554/eLife.25728.025
Genes (28): IFT122 NPHP4 BBS1 IFT172 IFT43 WDR35 IFT52 IFT25 IFT80 BBS7 IFT88 PAM IFT22 IFT81 BBS4 BBS2 IFT140 IFT57 IFT46 BBS9 CEP290 IFT20 BBS5 ARL6 TTC8 WDR19 IFT27 TTC21B
